Source: Rummagene, which extracts columns of genes from supplementary tables. Genes are given as human symbols even where the study used another organism, and not in the table's order.

Genes (28): CXCL8, GAPDH, C3, PDGFRA, CNN1, ENG, MFAP5, ACTA2, SCUBE3, MFAP2, PGK1, CDH2, TAGLN, CXCL6, CD248, TWIST1, ACTB, CLEC3B, FN1, TFRC, DKK3, CALD1, FHL1, IL1B, CXCL1, ITGA1, LPXN, SULF1
Column: 13058_2024_Article_1763.nxml-Table_3-Gene_symbol

Genes (65): TFPI2, MMP2, IFITM1, CEMIP, TNFRSF11B, DHRS3, AKR1B1, CCL2, TWIST2, SQSTM1, ICAM1, SERPINE2, TGFBR2, ALDH1A3, MMP1, IL32, MT2A, LPXN, THY1, IL1B, IFI6, CD68, CTHRC1, FGF2, CLEC11A, SERPINB2, IL6, FBLN1, TGM2, HMGA1, RCN3, DKK3, GAS6, DPP4, FBN2, ISLR, LPAR1, SERPINF1, MT1E, FTH1, THBS1, OLFML3, GNG11, TGFBI, SULF1, NRP1, CTSK, CXCL1, COL16A1, CDH2, CPXM2, C3, ID2, TNIP1, SOD2, CXCL8, CXCL6, CLDN11, MDK, SGK1, ESM1, PRNP, PDGFRA, IER3, LY6E
Column: 13058_2024_1763_MOESM9_ESM.xlsx-Figure_2c-iCAF

Genes (65): MICAL2, TP53I11, RHOB, FHL1, F2R, MEST, TNXB, LOC728392, ELN, NID2, COL14A1, COL4A2, ARL4C, HTRA1, PDGFRB, IGFBP7, LRRC32, BGN, SDC2, PHGDH, POSTN, CCDC80, PRSS23, NOTCH3, TIMP3, ENG, CNN1, CPE, SERPING1, EFEMP1, COL8A1, MFAP4, MYL9, PMP22, SLIT3, FADS3, ACTA2, FERMT2, KRT18, GPC1, NTN4, KRT14, COL4A1, CRYAB, IGFBP3, COL5A1, MMP11, CLEC3B, CALD1, CCDC3, CD248, MFGE8, CDC42EP1, ANKRD1, FBLN2, COL3A1, CXCL12, TFPI, MEDAG, TXNIP, BMP1, PPP1R14A, MFAP5, TINAGL1, ABI3BP
Column: 13058_2024_1763_MOESM9_ESM.xlsx-Figure_2c-myCAF

Genes (292): CPM, DPF3, FGF7, HS3ST3B1, C1QTNF1, DOK6, BAALC, RSAD2, CDH4, HAS2, VNN1, IL1B, ASTN1, CADM1, AMPH, HUNK, MASP1, MSR1, PSG5, HSD11B1, VAT1L, CD163, CXCL1, PLEK2, PCDHB2, MFAP2, SLC6A15, DHRS3, CLGN, NOVA2, C3orf80, SPHKAP, WNT5A, CALB2, ADCY2, PLPP4, NRP2, CSF2, EDNRB, SFRP4, GLYATL2, DNAJC22, HOXD11, NEBL, TGFBI, MLPH, STEAP2, IL13RA2, TNFRSF19, KCNJ2, KIAA1217, SHC3, CCDC152, FDCSP, PRDM1, TMEM158, JCHAIN, AMPD3, SHC4, SERPINF1, PTPRD, GRIA1, NPTX1, RASSF2, VCAM1, PRLR, HEPH, STAP2, TENM4, RBM47, ELFN2, OAS2, ARHGEF28, PTGER3, BDKRB2, GPRC5B, HOXA5, CDH18, IL6, S1PR1, PARP8, PKIA, IL1RAPL1, FHIP1A, FCMR, FBN2, BRINP2, SERPINB7, CXCL8, NKX6-1, EMB, ABTB3, SLC16A9, TRPC3, TYRP1, PCDH7, HS3ST3A1, PCDHB5, HOXD10, STC1, KIAA0408, DCHS1, NCAM1, RTL3, ZNF385D, ETV1, FAM167A, MMP12, RIMS2, ZSWIM5, NTNG1, SORCS3, GPR4, CAMK1G, CSF3, CYP2B6, HTR1F, LRRIQ1, SAA1, LINGO2, TMEM132B, BCL2A1, MX2, SCIN, NEFL, RAB38, CTHRC1, TNFSF10, IDO1, FOXF1, PID1, RUNX2, CXCL5, CTTNBP2, DNER, SPON2, POU3F3, IFI44, TFAP2C, MMP1, CNKSR2, CSDC2, DNM1, HEPHL1, CACNG7, TRIM14, MMP2, SYT14, ESM1, SOX17, NFE2L3, CLDN11, C3, SERPIND1, ACKR4, DPYSL3, SLC1A3, IL24, TMEM51, KCNJ8, CFAP54, RGPD2, GPR68, CEMIP, NOX4, BIRC3, TOR4A, CYP2S1, PHACTR1, HNF4G, ALX1, SDC1, SFRP1, LPXN, STEAP1, ATF7IP2, ARL4A, RIPOR3, SGCD, MSI2, COL13A1, INSYN2B, SAA2, FRMPD4, TBX3, MT2A, XG, TMTC2, GNG2, CYP7B1, ADGRF4, BDKRB1, MYZAP, IL1A, ROBO1, CCL7, NETO2, PAMR1, EPHB2, TNFAIP6, PAX8, APOD, CDH10, KYNU, GSAP, CTSS, CXCL6, ATP8B4, SOD2, SPATA6, WNK4, FERMT1, OAS1, TBX5, ZIC1, OLFM1, MME, SMIM43, CPXM2, SHROOM4, TSHZ2, IRX1, PDPN, WT1, B4GALT6, MECOM, TGM2, NCAM2, CXCL3, IL4I1, KRTAP4-12, EVI2B, SLIT2, PLCH1, PDGFD, LXN, CXCL2, PTN, SNCAIP, FER1L6, BNC1, MEOX1, IL32, CDK15, DDIT4L, TFPI2, ZNF214, DLX1, ICAM1, CSMD2, RGCC, IL1RN, CRACR2A, OAS3, HSPE1-MOB4, SLC39A8, CMPK2, GDNF, KIF26B, COLEC12, PDE7B, CLEC2B, CLMN, HAPLN1, EVI2A, DAB1, SCG5, B3GNT5, RASGRF2, CCL2, NOVA1, NALF1, TMEM35A, MX1, LSAMP, CNTN3, CD200, NR3C2, IRX3, PDE4D, CDCP1, SOX9, GPR37, TDRD1, ITGA2, ADRA1D, IL11, CNIH3, RFX8, MXRA5, MMP3, IL33
Column: 13058_2024_1763_MOESM9_ESM.xlsx-Figure_2d-iCAF

Genes (407): CDH8, PTPRZ1, CLEC3B, OCLN, RIPK4, ANO1, A2M, CAVIN2, RNF180, CYP26B1, TP53I11, STK32A, BMP4, ABLIM2, ZNF423, KRABD1, KIT, ISYNA1, PDZD4, GPX3, ITGA8, THRB, OSR2, PADI2, JAG1, NFIB, IGF2BP1, RAP1GAP2, ADAMTS7, RASGRP1, OXTR, IL18, ITGA7, DAAM2, GUCY1A1, ENPP4, IHO1, TRABD2B, LGI1, SLC37A1, SEMA3B, NPNT, BEX1, SGCA, TMEM255A, ADGRG6, SERTAD4, WIPF3, PPFIA4, SOX18, PTPN3, PPM1H, SLC38A11, SORBS2, GABRB1, ICAM2, CCL28, TCF21, PYGM, RIPOR2, RUNDC3B, COX4I2, KDR, APOE, TSPAN18, GRIP1, LUZP2, KLHL38, PADI1, RPTN, FBLN2, DNAJA4, TTC9, RGS7, PLPPR4, GBX2, PLEKHG3, STXBP5L, NTN4, ZNF704, DBH, SOX6, ADAMTS16, MAF, ADA, ACKR3, SACK1H, RERG, INMT, ADGRL3, SYT16, ADAMTS5, MYL4, CCDC144A, PRUNE2, SLCO1C1, NMU, HEYL, TRPM3, AFF2, GDF6, REM1, PLXDC1, PPP1R14A, MEX3B, SARDH, ZG16B, RIMS3, FAM162B, RAI2, P2RY1, ITGA9, NPAS3, ABHD14A-ACY1, COL6A6, RNF112, HMCN2, SYPL2, ABCA3, GJA4, C3orf70, SEMA6B, COL14A1, PRAG1, TFR2, MMP28, CREB5, IL20RA, RBM20, TEK, LRRC7, CACNB4, CRYAB, IRAG1, PODN, CCND2, SAMD5, RCSD1, SHISAL1, SLC47A1, TMEM52B, PCDH1, GPR21, INKA2, NOTCH3, LRP2, TCHH, ZNF630, RETREG1, ANKRD1, LGI4, SLC24A3, ENG, NRXN2, CCDC81, LFNG, SBSPON, DUSP2, TNFSF15, SPINT2, GFRA1, IL26, CCDC3, PALD1, EPHB6, C1QTNF7, PPL, TSPOAP1, TRPC4, JUP, CRLF1, HSD17B6, IGFN1, KRTAP5-2, EFHD1, AQP1, ERG, IL17B, EGFLAM, FAT1, CKB, SLC30A3, PDE3A, CHST15, CPVL, GASK1A, SLC18A3, RTN1, PALMD, SDC2, KCND3, NTRK3, ACTC1, PRDM6, PEDS1-UBE2V1, C11orf87, SESN3, ARHGAP28, KCNK15, SLC1A7, SLCO2A1, COL4A6, GABRB3, COCH, ZFP92, DAPK1, MSX2, NEB, SERPINA9, THNSL2, C11orf96, EBF1, PEAR1, MARK1, SLC16A14, JPH2, ANO4, STK32B, CRHBP, ANKRD34C, LSP1, LAMA5, PCDH17, JAK3, EMILIN2, SOX8, CMKLR1, LCNL1, HCK, CHD7, MYO7B, ADGRG4, KRT18, ANKRD30B, PKDCC, GPR78, TRIM10, ACTG2, MPP7, CELF2, ALPK3, ARHGDIB, KLHL30, RGS7BP, GCNT4, MYLIP, LGR5, PRKCH, CLSTN2, LIMS2, SGCG, AGT, FXYD1, LGALSL, EPPK1, ADRA2A, RHOJ, KCNQ4, EPGN, CLDN23, OPCML, PITPNM3, OLFML2A, GPR183, TOX, TRMT9B, NME5, MAN1C1, PKP1, DNAJC6, PLXND1, CES1, CCN5, ELAPOR2, ZNF154, MEDAG, GPR63, ITIH5, ABLIM1, MEOX2, KRT16, RRAGD, GUCY1A2, OLR1, L1CAM, TMC6, LRRC32, PGR, LYPD6B, COL21A1, KCNMB1, NPPB, CHN2, TENT5B, GGT5, ADAMTS15, GPR17, MCAM, RNF212, TRIM63, ZNF521, CPZ, DSP, SHE, CHRDL1, INSYN1, ALDH3B1, CPE, CCDC158, PRSS35, OLFML1, HOPX, FOXS1, RENBP, TUBB4A, AKAP6, TNXB, RYR1, COL4A5, RPP25, COL4A1, MGAT3, FHL1, PALM, MARVELD2, PDK3, TRIL, LMO2, KRT14, ABCB1, TINAGL1, PRSS23, ADH1B, MYH11, CCDC190, AQP3, GP1BB, ADGRL4, TIAM1, NPR1, SYBU, PRR5L, KCNH1, PRR15, CRHR2, ID4, SEMA5B, SLIT3, GPC3, CERS4, PI16, ADGRF5, ZNF467, DES, ANK1, ANK3, EBF2, LHX9, NLRP2, HNMT, HOXC10, C10orf67, ULBP1, CALCRL, ADGRD1, OR2T8, WNK3, LDLRAD4, PTGDS, HOXA11, ALKAL1, GOLGA8H, MDFI, MC4R, C2orf72, KCNS2, THSD7B, GJA3, ANKS1B, FAT3, PRELP, CHRD, CYTL1, KCNA4, SH2D3C, SULF2, SYNDIG1, AK4, HAAO, ELN, LYVE1, HEY2, CYGB, PIEZO2, PITX1, TRIM61, FAM13C, CACNA1H, RNF182, MMP11, HGD, FGF11, MEST, HSPB3, WNT2B, MEGF6, PPP1R14C
Column: 13058_2024_1763_MOESM9_ESM.xlsx-Figure_2d-myCAF

Genes (407): CCNA2, ZNF703, CYBA, RCAN1, ZWINT, DYRK4, REEP2, MELTF, MAP3K7CL, ENO2, CDC20, PCDH10, SOX9, ADAM19, MMP3, CMIP, TIMP3, ATP13A2, SSX2IP, ITGA6, NFASC, DUSP6, SLC16A2, CCNB1, FABP5, SLC20A1, PTN, PLAT, NT5DC2, MALL, CDH2, GNG11, SMAGP, FNDC1, MCM2, TUBA1A, ABCC9, MXD4, PBX1, PLEK2, ULBP2, KIF20A, NPR3, NRP2, ADA2, MRPL23, MBOAT2, ZFPM2, ESM1, TBX15, HAPLN1, SERPINB7, CLEC11A, MLLT11, PVR, PRIM2, FBN2, TFAP2A, HAND2, SERPINE1, EDIL3, BHLHE40, CHAF1A, TRIM14, TWIST1, SYNPO, MT1E, TUBB2B, MYBL1, LIMK2, TSPO, IL11, ITGA3, GALNT12, PAMR1, NDUFA7, CEMIP2, LY96, PRR11, CDK2, MET, WDR54, CDKN2A, EPHA2, MARCHF3, ANGPT1, TLE4, SLC16A3, CCND1, AURKB, KIFC1, ANPEP, MRC2, PTTG1, SNAI1, ANAPC15, CENPX, RFLNB, NET1, FKBP10, ITM2C, CPXM2, SPAG5, OSBPL3, EZR, FOXM1, KRT34, RBP1, PPP1R3C, KIF2C, DSG2, LTBP1, TERT, FIBIN, MAGED4, NRG1, MEGF6, TK1, CPNE7, PTPN18, SLC7A1, SACK1D, MDK, AK5, BMAL2, LRRC15, STEAP2, P3H4, PEG10, SNRNP25, MB21D2, PLXNA2, MKX, PSMD2, HAS2, ANLN, MTCL1, MTSS2, SGCD, IGFBP3, HS3ST3A1, APOBEC3B, PTGS2, MT2A, HBEGF, IL11RA, BDNF, NCAPG, MGST2, TRABD, FAM167A, GRIK2, MAD2L1, RCN3, DLGAP5, SHROOM3, P4HA3, TOM1L2, MGARP, KRT19, GNG2, NXN, TOX2, PLOD2, NDN, CKAP2, SULF1, SLC9A7, PCLAF, PLPP4, SOCS2, NHERF1, PTPRB, FNDC4, GALNT5, MYBL2, IL32, PLK1, RACGAP1, KRTAP2-3, CDCA8, MCM6, STX1A, HS3ST3B1, P4HA2, UBE2C, ZDHHC12, RRM2, BAALC, PCBP4, SLC2A1, CENPV, FBLIM1, CRIP1, KIF23, UPP1, BACE2, GALNT10, ITGA2, HPCAL1, KCNJ8, TYMS, NRM, IDH2, IVNS1ABP, THY1, TANC2, LARGE1, GDNF, PDLIM1, MFSD6, IQSEC2, EMC9, TRPV2, CRIP2, PAK4, XYLT1, PACS1, COL15A1, SLC4A4, DUSP3, MKI67, CRISPLD2, UBE2T, GMNN, SPRED3, ARHGAP22, CENPF, TFPI2, DPYSL3, ITGA4, NREP, HOXA7, ATP6V0E2, KCNC4, KIF3C, B4GALNT1, NR1D1, LMNB1, SDC3, SH3GLB2, UHRF1, PRADC1, IQGAP3, MAB21L1, SDC1, DKK1, GPAM, STAMBPL1, GAS2L1, OCIAD2, COX7A1, HOXA9, TNFAIP6, SAMD11, CCNB2, HTATIP2, TRNP1, KCNQ5, TRIP13, TBC1D1, MAPKAPK3, MYLK, ADCY7, SHCBP1, ALDOC, SGK1, ARSD, CDCA3, CKS2, NICOL1, TBX3, DPP4, ALDH7A1, ABCC3, S100A3, PKN1, SMIM29, S1PR1, FXYD5, KRTAP4-12, AURKA, ITGBL1, NES, HEPH, MXRA5, CARHSP1, IER3, CSTA, RBP4, CDCA5, EHD3, LOXL3, PLP2, CAPG, JPT1, HMGB2, TAGLN2, CYB5R2, INHBA, CRABP2, ARHGAP18, SEC11C, AMIGO2, DCLK2, MFAP2, TGFA, IMPDH1, GTSE1, H2AZ1, MMP17, MELK, MPST, STXBP2, RAB33A, ST3GAL5, SMIM3, MMP14, ABRACL, LXN, IL17RA, C2CD2, TCF19, ZNF175, SUN2, SLC7A8, CDH6, TMEM106C, HACD1, NSD2, GSTT2B, CCDC85A, CHRM2, MZT2B, GLRX, CHN1, FANCI, GINS2, FAM180A, TACC3, CORO2B, FJX1, TROAP, BDKRB1, EMC10, PBK, ENC1, PRC1, SEL1L3, STAC, NGEF, CENPM, PARVB, GAS6, STEAP1, ACAP3, PLK3, DIRAS1, MCM5, MOCOS, MOGS, C12orf75, CDKN3, RNASEH2A, TMEM158, PKM, CENPW, SLIT2, TOR4A, HSD3B7, KRTAP2-1, CTSZ, PSG5, ARHGAP11A, PDGFC, DUSP23, LAYN, BIRC5, HTR1F, IL1B, CDCP1, TMEM25, BUB1, ADIRF, DDIT4L, CDK15, PSG4, CEP55, ELL2, MACIR, MEIS2, SLC17A9, PIMREG, GRAMD1B, MCM7, MAGED4B, ARMH4, LGALS1, ASF1B, EMP2, NEFM, DKK3, CNIH3, BLVRA, LPXN, BCAR3, WNT5B
Column: 13058_2024_1763_MOESM9_ESM.xlsx-Figure_3b-Interlobular

Genes (480): SNX18, PTGIR, LGALS3BP, HAPLN3, ZNF469, BST2, PCDHGB5, SH3D19, SNX9, SH3RF3, PDCD4, C1orf54, NALF1, IL1R1, TMEM119, EBF2, PTGS1, NID2, PRG4, ELAPOR2, TIPARP, FAM43A, GDF6, OTUD3, PRPS1, VGLL3, NEDD9, TP53BP2, PLPP3, ARHGAP35, NFIA, UBE2E2, ADAM33, C1R, SLC12A2, IFITM1, ZFP36L2, KCNK1, IFIT3, ADD3, STS, MBP, XPNPEP2, BCL7A, SNED1, CD36, ABCA9, POLR1G, CCDC136, AKR1C3, ZNF423, CYTH3, EFNB1, CDK6, CD302, ERG, ITPR3, CHRDL1, SDC2, SCARB1, PDE1C, CDKN1B, STING1, CARMIL1, SNX33, FADS1, ABCA8, DPY19L3, CACNA1H, PENK, ANKRD37, ARL4C, NR3C1, THBD, PEAR1, CABLES1, C1S, ABHD4, LTV1, KCNJ15, HIVEP1, ERCC6, SERPINB2, SOD3, SBSPON, EREG, SNX25, TANGO6, KLF9, JAG1, ELFN1, CYBRD1, HECW2, SIX1, PDE3A, COMP, SCUBE3, F3, RELN, SNAI2, LITAF, BEX4, PKNOX2, TERF1, PRUNE2, ADGRD1, MCU, FMOD, TNXB, SESN3, EPHX1, COL5A3, ADCY3, MGST1, TNFAIP3, PLSCR1, KLF4, STMN3, INKA2, MMP1, OLFML1, SMAD6, KANK1, ITGA7, TTC39C, STAMBP, FOXC2, ANGPTL1, SLC39A8, ROCK2, CAMK1D, ADARB1, DIPK2A, NXPH4, UNC93B1, NTN4, TGIF1, SMIM14, FYN, ARRDC3, STEAP3, ADAM10, JCAD, GAS1, ADGRL2, BAMBI, MAMDC2, SOD2, LACTB2, CXCL1, PLXND1, FAT1, HCFC1R1, EBF3, CXCL8, SLC6A6, TPCN1, SLC27A1, MDGA1, MYO1E, ADH1B, PDE1A, CPZ, CYGB, KRT18, CYP1B1, IL33, CFD, CKB, CD248, EPS8, NEO1, MSMO1, DTD2, ABLIM1, MFAP5, IRAG1, GPR68, SVEP1, EBF1, ZNF395, LY6K, PLPPR4, COBLL1, PDLIM3, PPP1R14A, ENDOD1, SEMA3D, PTGES, ABI3BP, NCOA7, FBXW7, CYP2U1, ACTA2, ZBED11, FERMT2, NAMPT, LAMB1, FBLN2, WDR19, CFB, GATA6, F2R, INSIG1, TP53I11, PLXNB1, TRIM22, HEBP1, ADAMTS7, NFIL3, EHBP1, RAB31, PAPPA, VEPH1, VPS13B, TPD52L1, PTK2B, MAPK13, PLA2G4A, EFEMP1, ABRAXAS1, DCLK1, MSC, FRMPD1, CXCL6, ECM2, DEPTOR, CREB5, CD34, FZD4, ROR1, CMKLR2, MAFF, LSP1, DIPK1A, PPT2, ADGRG6, ACVRL1, MYO1B, STK32B, ANKH, ABHD17C, SLC2A3, PKDCC, PAPPA2, APOD, RTL5, BTN3A3, ZNF503, TMEM130, PTGFRN, ENG, PMP22, CELF2, AHRR, CD82, REV3L, MEST, TM4SF1, IGF2, TRH, AKAP12, HCLS1, NHSL2, TRIM47, FBXO10, CA12, SLC22A23, SCD, SQLE, NPR1, SRGN, OSR2, ABCA6, RIPOR2, PCNX2, APOL3, ZNF664, TCF7, SERPING1, CCNYL1, NR2F2, CYP51A1, SEMA3F, KRT7, ADAMTS1, B4GALT4, KCND3, PSD3, EGFLAM, A2M, LRRC8D, RNF13, IGFBP4, HRH1, RASA4, SAMD9, SECTM1, CRLF1, PROS1, ANKRD28, TNFAIP8, FAABTP, CYTL1, CYP4V2, FHOD1, KRT8, MINDY2, SEMA3C, MAP3K8, KCTD12, FBLN5, JARID2, RABGAP1, SNTB1, SHISAL1, CACNB4, CD55, CPT1C, MTMR10, ACAN, TCF7L2, SOCS5, ACKR3, AOX1, NDRG1, TMEM59L, LIFR, GASK1B, FXYD1, GPC4, SH2D4A, SEPTIN5, IPO5, STC2, GREM2, OLFM2, LAMC1, PRPS2, CHN2, CLEC3B, DUSP4, TSLP, SORBS2, LAMA2, HMGCS1, EMILIN2, ASAP3, MYCBP2, KAZALD1, GALNT16, RASSF8, COL4A2, LRIG3, FHL1, IL20RB, TMEM97, DMD, SEMA5A, CARD10, ATF5, PLA2G2A, MARCKSL1, MEF2A, CHI3L1, TMEM45A, PLAU, TNFRSF21, PNMA2, SCN3A, TRIM58, CDC42EP2, S1PR3, SGMS2, ATF3, HSPB2, PLCL2, PTGIS, PARD3B, SERTAD4, C11orf87, UGDH, TMTC1, CAVIN2, DPYSL2, OSR1, AHR, ARID5B, SLIT3, SVIL, FZD1, ACVR1B, AKR1C2, WNT2, ABLIM3, MEOX2, ADM, PALM, CDC42EP3, RBMS3, S1PR2, IGFBP5, ITM2B, PI16, CCNL1, HSPB6, DDX60L, TRAK1, KAZN, FAM131B, CPEB2, CTSC, MANSC1, NOTCH3, PLEKHG4, GRK5, LHFPL6, GLIS2, HTRA3, EMP1, THBS2, PODN, ACTC1, EML1, PCSK9, HDAC9, CERS4, ATP2B1, FZD2, TGFBR3, EPB41L3, LPAR1, G0S2, COL14A1, COL18A1, ANGPTL2, CEMIP, SELENBP1, CYB561A3, HS6ST1, KCNK2, PRRT1, COXFA4L2, TLR4, STAT1, PIK3R1, ARSK, BST1, MEDAG, PDGFRB, FCRLA, SMAD3, ATOH8, NFATC2, APOL6, DAAM2, CPE, PLAAT4, IDI1, FABP3, MTSS1, NFIB, MAN2A1, RCAN2, PLAGL1, FAM20A, EVA1C, GDF10, SCRG1, F2RL2, RHOJ, SLC15A3, COL16A1, TNNT3, CALD1, NPAS1, COL4A1, MN1, PTX3, LRRC32
Column: 13058_2024_1763_MOESM9_ESM.xlsx-Figure_3b-Lobular

Genes (98): GREM1, TGFBR2, PDIA4, FBLN1, FKBP10, IL1B, THY1, SERPINE2, ICAM1, SOD2, MMP1, LPAR1, P4HB, MDK, OLFML3, BASP1, CPXM2, TFPI2, CD68, RCN3, SERPINB2, ALDH1A3, COTL1, ID3, CLDN11, C3, APLP2, ESM1, SERPINE1, ID2, PDGFRA, FAP, TWIST2, IGFBP6, TGM2, CLEC11A, LPXN, C12orf75, IER3, LY6E, IL6, PTX3, DHRS3, IL32, TNIP1, IFI6, FBN2, NRP1, MYADM, SQSTM1, ISLR, PRNP, CKAP4, MMP2, DKK3, FRMD6, HMGA1, CTHRC1, TNFRSF11B, FGF2, THBS1, SERPINF1, CTSZ, CCND1, DCN, SULF1, IFITM1, DPP4, PDIA6, RAI14, MT2A, CXCL6, TGFBI, CXCL8, MMP14, GAS6, SGK1, PCOLCE, COL6A3, CTSK, CCL2, MCFD2, CXCL1, CD44, MRC2, MYDGF, FTH1, ARPC1B, ASPH, STC2, PAM, AKR1B1, GNG11, MT1E, ECM1, COL16A1, CDH2, CEMIP
Column: 13058_2024_1763_MOESM9_ESM.xlsx-Figure_5_and_Figure_S5-iCAF

Genes (91): BST1, POSTN, KRT14, CXCL12, BGN, NID2, ABI3BP, SEPTIN7, ADAM10, PRSS23, PMP22, CLEC3B, ACTA2, KRT18, CNN1, FBLN2, IGFBP3, FN1, PABPC1, COL3A1, ABHD4, ANKRD1, GSN, LRRC32, FSTL1, YWHAH, TIMP3, EFEMP1, TP53I11, YBX3, COL8A1, F2R, PPP1R14A, CDC42EP1, MYH9, TXNIP, COL5A1, PSAT1, FHL1, LOXL1, BMP1, S100A10, CRYAB, SLIT3, DSTN, PTGR1, GPC1, HTRA1, COL4A1, TINAGL1, LOC728392, MEDAG, MMP11, FADS3, SERPING1, IGFBP7, CD248, CPE, S100A16, AEBP1, S100A13, CCDC3, ARL4C, RHOB, TNXB, ENG, TAGLN, FERMT2, MFAP4, FBN1, SPOCK1, MFGE8, TMSB4X, SDC2, TFPI, NTN4, PHGDH, ELN, STAT1, NOTCH3, PABPC4, CALD1, COL14A1, MEST, MYL9, CDH13, COL4A2, PDGFRB, MFAP5, MICAL2, CCDC80
Column: 13058_2024_1763_MOESM9_ESM.xlsx-Figure_5_and_Figure_S5-myCAF

Genes (180): ALCAM, NME1, LDOC1, ARPC1B, ID2, CTHRC1, BDKRB1, IL32, TGM2, ELL2, SERPINB2, ICAM1, GALNT5, RCN3, CCND1, IL1B, EMILIN1, GAS6, APLP2, CD68, CXCL8, TMEM132A, IFIT3, DCN, TPST1, DPP4, OSBPL8, MMP3, MRC2, THBS1, FBLN1, TNIP1, CLEC11A, C12orf75, BASP1, SERPINE2, AKR1B1, IER3, COLEC12, NAMPT, LXN, HSD11B1, CKAP4, SLIT2, FRMD6, MMP2, CDH2, P4HB, MCFD2, PDIA4, SGK1, CXCL3, MFSD1, TFPI2, ANPEP, SRPX, TGFBI, CEMIP, ECM1, CFB, NFKBIA, SOD2, TERT, CTSK, IGFBP6, SERPINE1, SPON2, PTX3, TPBG, KCTD12, TWIST2, PAM, TNFAIP2, MYADM, CPXM2, IFITM1, GNG11, MARCKSL1, TMEM119, CXCL5, TNFRSF11B, TMEM200A, SULF1, ESM1, RECK, LY6E, ASPH, CLDN11, SLC39A14, HMGA1, FKBP10, COTL1, STC2, COL6A3, COL16A1, MFAP2, IFI6, PRNP, SDC4, TM4SF1, FKBP11, MXRA5, OLFML3, INSIG1, DKK3, KCNK2, FGF2, LPXN, C1QTNF1, SLC39A8, PLOD2, DRAM1, TP53I3, GPRC5B, PDIA6, MYDGF, FAP, TWSG1, IL1R1, SERPINF1, TGFBR2, GREM1, CD44, MOXD1, APPL2, NOMO2, WLS, FBN2, DHRS3, CYBA, FOSL1, TFRC, PDGFRA, PLAUR, C3, PAPPA, USP53, MDK, CXCL6, LAMA4, MMP14, CXCL1, DSE, RAI14, PCOLCE, ALDH1A3, IL1A, ITGA2, CXCL2, TTYH3, NUCB2, LMAN1, LPAR1, ACO1, CEP170, MMP1, CCDC71L, NBL1, CEBPB, MT2A, IL6, TRNP1, CCL2, CTSZ, ISLR, FTH1, ITM2C, LIMCH1, DPYSL3, SQSTM1, SIRPA, THY1, WNT5A, ID3, MT1E, LIF, CLMP, NRP1, GYPC, ISG15
Column: 13058_2024_1763_MOESM9_ESM.xlsx-Table_S1-iCAF

Genes (163): KRT18, CXXC5, STK32B, NID2, CDH13, MFGE8, ARID5B, OLFML1, CNN1, SLC7A5, SLC1A4, MICAL2, OSMR, CCDC80, SEPTIN7, MYH9, NTN4, DSTN, LRRC32, DMD, MEST, CYTH3, PALM, PYGB, DEPP1, ANKRD1, FBN1, PDGFRB, MPRIP, SLIT3, MMP11, CPE, PSAT1, SDC2, BGN, EMC10, KRT14, YPEL3, DBNDD2, CXCL12, OLFM2, F2R, LOXL1, CHCHD10, FHL1, NR2F2, HTRA1, DLGAP4, JAG1, LGMN, COL3A1, STAT1, YWHAH, IRAG1, ENG, TMSB4X, COL4A1, BEX1, CCDC3, FARP1, CLEC3B, EFEMP1, ACTG2, PLXND1, BST1, PABPC1, CCNYL1, PTGR1, SBSPON, COL8A1, GEM, PABPC4, COL14A1, MKNK2, ABHD4, S100A10, FN1, MTHFD2, ITGA3, EMILIN2, DUSP1, DYNLT1, POSTN, ABI3BP, GPC1, BMP1, RGS4, FERMT2, MFAP4, B3GALT2, TRAM2, UGDH, IGFBP7, FSTL1, CD248, PODN, FABP3, FBLN2, YBX3, IGFBP3, RHOJ, TINAGL1, ADAM10, S100A13, NOTCH3, TP53I11, MYL9, EDIL3, PDLIM2, GDF15, HSPB7, TXNIP, COL4A2, GSN, FADS3, AEBP1, STING1, PALLD, EPS8, DEPTOR, CPZ, PCDH10, PPP1R14A, SPOCK1, ACTA2, PMP22, SASH1, CDC42EP1, SERPING1, PRSS23, FILIP1L, PHGDH, RHOB, COL5A1, LIMS2, LOC728392, TAGLN, FOXS1, TFPI, CRYAB, S100A16, TRIB3, MFAP5, ADAMTS2, HSPB2, MAN2A1, PTGDS, FLNB, ARL4C, ELN, MEDAG, TIMP3, CALD1, PPIC, CRIP1, KANK2, FAT1, PLPP1, SCUBE3, LMCD1, CALHM2, CKB, TNXB
Column: 13058_2024_1763_MOESM9_ESM.xlsx-Table_S1-myCAF

Paper: PMC10790388
